Paper: PMC9254501 (part 5 of 9)
Gene lists read by software from the paper's tables and supplementary files (Rummagene). Names were converted to human gene symbols, whatever the organism studied; row order is not kept.

Column: mmc5.xlsx-AS_events_s3_vs_s2-s3_s2_A3SS_significant
Caption: Table S5
Genes (2029): EPB41L1, AMIGO2, VEGFA, CAMKK2, LIN9, CNNM2, KLC2, MYO15B, ABLIM2, PARPBP, TTC31, GPAA1, SLC22A5, PPP1R9A, MYNN, SPATS2L, KIF27, PHF14, TAFAZZIN, DENND1B, ADAMTS15, ZNF280C, FRMD4A, NDUFAF2, ZNF107, UBE3B, TTC23, RALGPS2, ST6GALNAC2, ZNF875, CNIH2, CA12, IQCH, FKBP2, ZHX3, FER1L5, ACAD11, ROCK2, PLXNB1, AKAP9, SPACA6, ODAD2, NCBP3, HPCAL1, USB1, KLK10, ANKMY1, RER1, TBC1D13, ATF2, MPZL1, LARP4, DNAJC25, RAD9B, ZNF518A, TVP23C, DMKN, GFM1, ZNF708, RABGGTA, SDHA, CCDC148, HSD11B1L, COMMD10, PXK, C8orf58, NDRG4, DCAF8, IL15, CEP41, SHC1, DTNBP1, PLPP1, GALNT6, RO60, PCBD2, RCCD1, PRKAG1, BAHCC1, IRF7, RELCH, PRRG2, PDZD7, RFFL, SARAF, HPS5, SUPT5H, BABAM2, IDH3A, MRE11, MRPL43, NAP1L1, MAP3K3, EML2, ZNF17, EXOC7, STK40, MROH8, IL31RA, PCM1, CA8, GIT2, RAPH1, ANKRD13A, ZNF614, CALML4, TM7SF3, CDC25C, CEP162, EYA3, REPS1, CEP164, FANK1, FCSK, BCAS3, ENTREP1, OSBPL8, ORC5, SMC2, KRT83, TENM3, NPR3, UBE2F, ULK3, LAMC3, CELSR3, WDR90, SLC44A3, MED14, SYTL3, SGO1, MAP3K1, ARF1, TJP1, TVP23C-CDRT4, RAPGEF2, LVRN, WASF1, FRMD6, ANKRD54, FLYWCH1, ZNF276, C2CD2L, IRAK1, SMC6, CS, TOGARAM1, NUP54, IDE, ABHD11, SPNS2, WDR27, AKR1E2, MDM2, MYO9A, SPIN1, TRPM7, CRAMP1, HOXA3, TNFRSF9, MEF2A, NR4A3, ARID4A, MICAL1, UBP1, CNTNAP3B, PCYT2, MARF1, EEF1AKMT3, MIA3, IMMP1L, RAB22A, MIER3, ALS2CL, BROX, EIF3E, FTCDNL1, CEP63, SIRT7, RAP1GAP2, MNMIP1, TEAD4, CAP1, ECI2, BCAT2, ABI1, ELAC2, KIF19, NF1, ERAP2, UBE2N, DENND1C, AAMDC, PTBP1, ARL16, CENPK, TDP1, YPEL3, PRKX, NRDC, CLEC2D, SLC17A7, APBB2, LRCH3, CAST, KIF23, RNASET2, SH3GL3, MOCS1, CACNA2D2, EFHC1, ULK4, RFX3, R3HDM1, CREBBP, CCDC7, ZBED1, APH1A, FAM227B, RMP64, ZMYND8, MIEF1, PCK2, PNPLA7, AP1G2, HAUS2, CFAP61, SLC68A1, STYXL1, PSME3, ZNF254, TARDBP, ZNF789, DCTD, TEDC1, ADGRB1, TCTN1, CLCN2, CYRIB, JUP, DGKH, NME6, PSMD11, TSNARE1, BRD9, CIRBP, STPG4, CCNQ, CDK7, RHBDD1, AFG1L, DAG1, TPGS2, SS18, RAB4A, ZNF620, ENTPD8, S100A13, TMEM161A, TRIM3, RANBP3, TPRA1, RIBC1, CHD1L, IL15RA, GTPBP8, MAPK1IP1L, ZNF611, PLEKHB1, HIVEP3, ANO8, SETD2, MED20, NPM2, IGFN1, AIG1, SKIC3, SH3BP2, GLS2, SLC26A11, GTPBP10, PARP16, AZIN2, ECHDC2, C11orf65, SS18L1, SPEF2, SCMH1, C9orf85, TFDP1, TMEM218, NBPF15, NFATC4, FIP1L1, ST3GAL2, PAM16, TET3, CAP2, CYLD, NXPE3, CMC2, HBP1, NAPB, SECISBP2L, ASB1, ZNF487, RASGRP2, SLC16A4, TMEM232, SLC9D1, DPM1, BRIP1, CHKA, MTHFD2L, VEZT, HYAL2, NEK5, ASCC2, SON, MAPK8IP3, PCBP3, PYROXD2, RABGEF1, SH3TC2, ALG2, GET1, UQCC1, SHMT1, EME1, IL17RE, KANTR, ST20-MTHFS, SLC35A2, POU2F1, PAX6, ZNF155, ARSA, DISC1, SERAC1, P3H3, HDAC9, ALDH5A1, ADPRH, DLG2, MT1X, ZNF202, AAK1, MACC1, FBXL12, ZDHHC7, ARMC10, SYT1, RNASE1, ADGRF1, CLHC1, STRA6, METTL27, NECTIN4, C20orf96, G6PC3, SYTL1, UCHL5, SLC25A38, SYT7, DEPDC4, RBMXL1, C1QTNF6, HPS4, CMTM8, ETV1, NME4, MTMR3, PIP5KL1, CASP10, NRF1, BCLAF3, RSRP1, PATZ1, SEC22C, CUZD1, RNF146, YME1L1, LRP12, ANKRD18A, GUSB, CFAP70, RPS6KC1, NCAPG2, OSBPL9, FGFR2, EIF4E, TBC1D32, TRAF3IP2, FAAP20, SCLT1, MARK3, METTL8, P2RX4, CENPI, TAGLN, ADAM15, REC8, ADCK1, ERI3, ZNF584, CD163L1, TBL1XR1, STEAP1B, RSL24D1, NTAN1, C1orf159, PSMG1, ICE2, USP10, RNF144B, FYRD1, CYP4F11, VPS28, ANKHD1, IRAG1, GSDMD, SHOC1, PLBD2, MTMR2, EBF4, RAB34, UBXN1, CKMT2, PLEKHH2, RBSN, LIME1, SLC25A23, TECTA, OGFOD2, ZNF711, SLC29A1, DLG1, CDK11A, CSDE1, SEC31B, RANBP17, NRG4, TOP3A, AANAT, SNX11, METTL4, RTN2, SDCCAG8, MAN2C1, FYN, ZNF778, HAGHL, NPIPB5, C6orf52, LGALS9, SYBU, FHOD3, PLCB4, SLC20A1, TMBIM6, SEPTIN5, RETREG3, TAF6, MCCC2, AMDHD2, DRC3, XRRA1, ELAPOR2, SLC25A39, GARNL3, SEC16A, DGKA, SLC9A5, ANKRD23, SAXO2, BCOR, LRRC37B, TSPAN18, RNF123, SPATA20, LGMN, PCMT1, CERS4, PAM, FLNA, RBCK1, KYAT3, NBPF3, DNAAF3, GLB1L, SLC25A37, DENND6B, CPLANE2, PDE4DIP, SYNE4, CCNP, ARHGAP23, COPZ1, CREB1, PRDM2, AURKB, MYO1B, MISO1, WBP1, STXBP2, ZGPAT, CEP250, RALGPS1, MIS12, SLC38A2, SYT12, TBL3, TGFBR1, GPR155, APLP1, TMEM127, EPGN, PPP3CB, SLC35D4, NT5C2, PEAK1, F5, CCDC163, LETM2, DDX42, SLC29A4, LMBR1, BMAL2, MMP17, SETD4, UBE2J2, COBLL1, ACBD4, ZNF26, CROCC, C1QTNF1, HIC2, ATF7IP2, SLC26A6, ECT2, IL17RC, TAPT1, CATSPERZ, SYCP2L, GLB1L2, PMFBP1, SETDB2, PSPH, PSME3IP1, NHSL1, SLC35B1, NEK7, TBC1D1, LSR, UBR7, PPARGC1B, MRPL9, BCL9L, SEC24B, MEIS2, NAALADL2, LITAF, LMF2, FBXW10, PIGX, ABCA1, QRICH2, TOP1MT, ASPH, PPIP5K2, DRAM1, TFR2, PTK2B, LTBP1, BCL2L12, ACSF2, KIFC3, ARK2N, CACNB3, TMEM268, TCTN2, UBAC2, CCM2, ANKRD36, ARFGAP1, SCML1, ZNF7, ZNF641, USP21, FXR1, BIVM, MCOLN3, LARP1B, CBY1, LBHD1, TMEM63C, NMNAT3, MAP3K6, RFNG, CCDC74B, ARPC1B, EFCAB6, NUP107, SLC24A1, RBM23, NBEAL2, RPH3AL, FASTKD1, MBTPS1, KMT2A, RHEBL1, DERL2, AXDND1, PIGA, CELF1, PIF1, NICN1, CARD9, CHMP1A, ZNF816, NAPSA, GRIN1, YAP1, NAPRT, COA8, PRMT9, ATG2A, PRKRIP1, TSFM, YIF1A, ARHGAP17, SSH3, COLGALT1, GALT, ETV4, POLM, FLNB, BBS1, PCNT, SUN1, TPP2, UPP1, TCF3, ZNF562, TRAPPC6A, ITPK1, STARD8, ZNF652, BTBD10, EPN1, MUC1, KLHL7, MED16, HMBOX1, ISYNA1, GNG13, RPS6KB2, SLCO1B3-SLCO1B7, CETN3, SPATA18, TBL2, ZSWIM8, IL20RA, ICMT, OSER1, TSLIG1, TULP4, WDR31, DCXR, CHEK1, MCTP2, CCNE1, SH3GLB1, MADD, FDPS, DNAJC24, RPS6KL1, CCDC18, TARBP2, DMTF1, TPD52L1, SLK, FCHSD1, GATAD2A, ADGRG1, NDUFS8, MTRF1, TTLL3, KLF8, KMT2C, CRLS1, ANXA1, MAPK6, ADARB1, MAP2K5, MROH1, ZNF227, ZBTB21, ZNF706, RAB3IL1, PKIB, SUPT20H, HLA-A, GPHRB, MICAL2, FBLIM1, NUDCD3, KAT6A, TBC1D5, DNAH14, RAB30, ZNF558, RPL10A, DZIP1L, RAB28, COQ8B, ERC1, DOCK7, LTAP1, IQUB, TREH, CCDC25, LEMD1, CPSF7, MIPOL1, SLC4A2, CFLAR, ELP2, JADE1, PPP2R5C, SLC43A3, MBD5, DYRK2, ITIH4, WHRN, TSLIG2, ZNF655, GABPB2, MYO9B, ZKSCAN5, MSRB3, MND1, AP3S2, PER3, GCNT1, MOB2, ING4, CNTNAP3, USP35, PTMA, MAP2K4, PFDN2, CDK2, PAQR6, IFI16, AGAP3, TTLL13, PPRC1, PRC1, SLC35B3, SUOX, DMPK, STAU2, ITGB1, CCDC91, HAP1, LAT2, SDR39U1, ERMP1, NEIL2, GOLIM4, IL6R, EIF4A2, ACAD8, MET, AP1S2, TRPV2, HADH, PRDX5, AGTRAP, PRRG4, GPAT2, POFUT2, PDE11A, LRRC46, CCDC50, AP1G1, IFT27, TCF7L2, PLCB1, TCEA2, ANXA6, BRD1, PHKA2, EMID1, ARL13B, SEPTIN6, GGT1, PPP4R4, ZNF286A, MACF1, RBM26, KLHDC9, AURKA, NARF, ACVR2B, CFAP73, MDM4, HSD17B14, SBF1, PPIA, LYPD6B, USE1, TBC1D23, SLC10A7, INTS14, USP54, OSTM1, ZDHHC20, TMEM117, EMC10, MECOM, USF3, RAB25, NSD3, SORBS1, METTL21A, DENND3, XPO1, ANKRD36C, ZNF749, ZNF146, NDUFB2, IQCE, KIAA0753, SLC4A7, DNAJB4, MPST, HECTD1, THAP3, TMEM175, FAM24B, NUBP1, INTS4, PAK4, SYNRG, PAQR3, AXIN2, SEC13, RWDD3, ANK3, ZNF618, NAA60, ATG10, CAPN7, HACE1, FUT3, CD59, B4GALNT3, FAM81A, TULP3, SCFD1, NEDD4L, TANGO2, JMJD7-PLA2G4B, ZNF266, ATP5MG, ALDH3B1, USF1, NEDD4, DUS3L, PGAP1, TTC38, RAPGEF1, SKP1, CHCHD6, XPO6, MST1, ATXN3, MTMR11, TBC1D9, GSN, PTK2, XNDC1N, USP37, ZCCHC7, GPS1, ZNF664, PRORP, RCC1, MNAT1, LUC7L, LMO7, IGSF1, GABRD, TRA2A, RBM15, TAF1A, GAA, FDXACB1, MLF1, KIAA1191, AP3D1, KIAA0825, SNRNP27, SEPTIN1, FEZ2, CFAP46, IDH3G, EVPL, NME3, PRKAR2B, KRT80, PABPC1L, CDK5RAP2, BTBD2, S100A4, NRGN, ETF1, PRMT2, C5orf22, PPP1R12B, PKD1, ZNF280D, SANBR, ZNF791, AFMID, CTSB, ZNF707, LOC102724594, ZBBX, IFT122, C14orf93, EIF2A, PINX1, CCDC191, PACRGL, GMPR2, ZMYM2, RCAN3, PRSS51, BZW1, PCSK4, WNK1, TXK, JTB, RAD52, IFIH1, SCRN3, TIAM2, NRIP1, SPG7, ST3GAL5, SSR2, VOPP1, ATP6V1C2, CPNE7, CEP97, LMBR1L, KRABD4, DMTN, CERT1, DNAJC10, POMT1, METTL15, ADGRE2, IQCB1, MRPL3, CEP70, CD99L2, ZNF197, LRP2BP, RBM41, MFSD8, ELMOD1, RUNDC3A, SH3D19, ENSA, PTPRE, PTBP2, GGCT, PKP4, ZNF846, PTPRH, WASHC4, INPP1, CHD3, GTF2B, GBP3, ACIN1, CANT1, RNH1, PHTF2, SEPTIN2, USO1, CCDC57, STK33, TP53I11, TTLL11, CNOT8, GRAMD1B, P2RX5, HIVEP1, PARG, ZNF211, PSD4, GPN3, TNIP1, BANP, WDR62, ZNF821, RAP1B, ZFAT, TNNT1, KLRG2, DNAJC17, RABL3, GPR162, PRPSAP2, RECQL5, MGA, SYNE3, APLF, ZNF516, PBX3, VPS29, DRG2, NPIPA9, DIAPH2, ATP2C2, AOPEP, FGF8, GNB1, FAM86B2, CHPT1, TMEM150C, SLC43A1, SUN3, LTK, RWDD2B, LRRC23, RAD9A, ANAPC11, PLEK2, PHB2, GFUS, HDAC7, NME7, AGTPBP1, DEPDC5, STAT2, AP3S1, POLE2, IFI27, PPM1A, UBE2G1, KIAA1328, SIK1, F3, ELOC, SYTL2, ZC3H13, SMARCD3, NFATC2, SHMT2, SBF2, SH3BP1, IFI27L1, RAI14, ITGAX, BEST1, CMTM7, FAAH2, PABPC4, ATAD2B, CD72, OVOL2, UMAD1, ATXN2L, SMCO2, MAPT, PIGF, PFDN5, ZCWPW1, OBSL1, LCA5, NAGK, PIGH, FOXN3, KCNAB2, PIGN, ZNF320, GLS, FAM228B, FOXN2, PPM1J, ZNF483, BOC, GTF2H1, NOTUM, THAP6, NSUN2, DPH5, LAG3, RAP1GAP, MIMS1, CDK20, VMA22, MAP4, MAP3K15, HROB, EP400, TSNAXIP1, KCNQ2, PGF, DLST, EHMT1, DDX46, TMEM52, SLC25A29, TADA2A, SSH2, RALY, ZBTB38, THBS3, LDLR, KSR1, LPCAT1, HDAC10, SLC39A11, USP53, U2AF1L4, PRUNE2, SLC7A7, MRPS28, ESCO1, TMEM143, STAG2, SPOCD1, SUCO, TC2N, UBA7, RTF2, SRRM1, SYTL4, CSNK1G1, GJB6, PLD1, CASP8AP2, TMEM267, ARSD, ERP44, TRMU, SCYL1, TBC1D22A, DNAJC11, FER, ARMH1, RGS5, NT5C3B, NSD2, GABRG2, HJURP, TNRC6C, PHF11, MUS81, SPDL1, LSS, HDAC4, MLX, HSF4, SMTN, MROH6, TATDN1, PCBP4, PLAGL1, ZNF283, RAP1GDS1, DAP3, USP8, CARMIL2, PRMT7, DDX50, NUDT1, GTF2I, C1QTNF12, BRCA1, CTSS, LIPE, SLC45A1, ZZZ3, HIPK1, LEKR1, METTL6, COPB2, COL7A1, TIRAP, RPGRIP1L, SLC38A9, FAM13A, SCART1, TMEM25, TMEM116, ZNF615, MATCAP1, NOSIP, D2HGDH, PNCK, MAN2A2, NENF, CEACAM19, PNPO, PSMD13, CLDN15, ZNF41, NR4A1, TMEM225B, FCGRT, ZC3H18, ALG13, ANKRD26, HSH2D, ADGRA3, TNFSF13B, SLU7, CPSF4, IMMT, PLXNB3, TET2, PTPRM, DYNC1LI1, SCARF2, CTNNB1, DCAF17, NSL1, CCDC138, BICD1, USP49, SERPINB6, NBPF12, ZSCAN31, CSPG5, GOLGA8B, KANSL3, CTBP2, CAMLG, MLH1, GRB10, CCDC78, LRRC28, CALHM2, CCDC68, VSIG10, IBTK, ARHGEF11, PIGQ, ATG7, NCAPH2, SH3TC1, COP1, HYI, ATG9A, CNEP1R1, HSF1, TMCO4, PGAP2, ZSCAN32, DNMT3B, ARSJ, TJAP1, NAB1, TMEM254, NMRK1, RUFY2, NTAQ1, PALB2, NUP93, CHEK2, ST7L, TCOF1, NLRC5, SNUPN, EIF4G3, NEK11, DNAH1, TUT4, PPP2R2D, DUS4L, RECQL4, PFKM, ANKLE1, PHF20L1, GPER1, NECAB3, RBM5, DUS2, ZNF385B, UMPS, COL27A1, CEP126, ZNF222, PANX2, HEMK1, CENPS-CORT, TRPT1, NAT1, MRRF, RBFOX2, ANO10, EPS15, NCSTN, NGLY1, ZNF587B, ZNF30, POLR1B, ANO6, ARHGEF1, PLEC, DNA2, CD46, CAPS2, CGREF1, MAP2K7, ELAPOR1, CCDC150, ADAM22, DENND10, MRPS6, ANKRD11, RCHY1, CLDN12, CFAP221, BCORL1, DCTN2, DDX59, APRT, TOP3B, CAMTA1, SLC30A6, EPN2, MTX3, HBE1, RAD51, ZNF34, CEP57L1, ITGB1BP1, MBIP, PHYKPL, DHRS2, SLC25A14, NASP, AACS, ODF2, ATP11A, BIN1, BEND7, DYRK3, CD44, ZDHHC1, SEMA3B, CDK16, ARL4A, RHBDL3, PDCD6, PPP1R1C, ACACA, PRXL2B, RGL3, LCA5L, EXTL3, FAM135A, SCRIB, SKAP1, RINT1, RAD1, BTBD9, QTMAN, HMGB1, SLC67A1, CCDC73, ITSN2, PAX2, STPG1, TGFBR3, SLC25A30, ACP7, TMEM62, CYP4F3, SCAPER, AHNAK, ESYT3, ARPC3, EPN3, ELMO3, SPIRE2, GDI2, PBX4, GINS1, LTBP4, ZFX, KIF9, NCOA3, NLRP1, FAM219B, GRM4, DNAJC7, EI24, SYNJ2, NPHP3, RPAP2, SUB1, GALK2, CYREN, FANCI, BMP7, KLC1, IRF3, RPL17, TMEM106C, YAF2, ERCC8, ZNF417, DNHD1, LRRC37A2, GAPVD1, AKAP10, SMARCC2, NCKIPSD, NFATC3, FNTB, NBPF9, TTC12, CCNYL1, KCTD7, MRPL10, REXO5, UBE2D4, ZNF721, CTTN, RPL22L1, RBM39, PRDM1, TASOR2, CFAP119, COLGALT2, ACSL6, HSD17B1, CIB2, AASS, ABAT, MKNK1, MARCHF7, MARCHF6, HAPLN3, EPB41, TCP11L2, CYB5R5, MRPL19, FAF2, PLEKHA4, AGAP4, BBS9, DDX55, MPZ, LONRF3, CARF, CSRNP2, WDR41, EEF1D, METTL25B, TTC39B, IL4R, SLC17A9, MOK, LIN54, MSANTD3, SCUBE1, C1orf116, IMPACT, DDX60L, LYRM1, HNRNPH1, RHOC, NECAP1, NFRKB, LETMD1, ELOVL1, PIGT, SOCS7, ZNG1E, FKRP, KCNG1, KCNH3, DOC2A, HDAC8, PPFIBP1, ADHFE1, HMGN1, ZCCHC17, TRAF3, IRAK4, MAP2, CPT1B, MCEE, ADGRB2, FHAD1, DIAPH1, MUTYH, TRNT1, CDKL3, ZNF512, ADIPOR2, DPP8, GPR143, PIWIL4, ADCY7, KIAA0586, RELL2, SFMBT1, AP2M1, NDUFAF7, ROBO3, AK2, DNASE1, NABP1, CFAP251, ZSWIM7, SPEG, GADD45G, PPP6R2, ENTPD6, SEL1L3, MELK, NIT1, UEVLD, PRKCD, UNC5A, RGPD5, DENND2B, ZNF213, MRTFA, LRRC8B, GEN1, HLCS, AMPD2, USP36, ESYT2, RIOK1, RNF170, NUDT13, BCS1L, KDM1B, OSBPL3, EFCAB12, VPS36, CCDC15, SRA1, TMX3, MAP2K3, NPIPA8, PHF1, CTNND1, NADSYN1, STARD3, CSNK1E, FAM227A, MXRA7, MAGI3, MDFI, TMEM107, PRKAR1A, PACC1, DENND4B, SHF, PHC1, NPIPA1, NPM1, WDR13, TOM1, HMGXB4, SLC3A2, SLMAP, MPHOSPH9, MYL5, NDEL1, AGBL3, APBB3, NCOR1, GRN, ASAH1, LRP1, STAP2, GABARAPL1, METTL2B, MAMDC4, MST1R, GOSR2, MPC1, OASL, NFKBID, SEC61A2, PRKCSH, HMG20B, RERE, NIN, SH3YL1, PET100, TRA2B, NEBL, ENTR1, ACCS, OPA1, AKAP13, HYAL3, ARRB2, ZNF678, FBRSL1, PITPNM2, C8G, ANKRD10, GPATCH2L, MLLT10, NUP62, RHPN1, ATP5PO, SLC4A3, ZDHHC24, IFT172, DNAJC27, FBXW11, SCAI, PPFIA3, CDHR3, PEAR1, MPDU1, RBMS2, MGAT5B, SLC25A17, DRC4, AARSD1, SLTM, FAM156A, TMEM14B, S100A6, APEX1, PALM, RAPGEFL1, RBMS1, GLCCI1, ZNF79, ZNF518B, HUWE1, ANO1, MTURN, RPL3, TMEM18, ANKFY1, FGFR1, PRSS27, COL16A1, TMEM63B, BTBD19, SENP7, SIRT6, NEIL1, LYSMD2, FKBP7, MEGF6, PTPA, F12, CRTC1, TBC1D9B, ATP2A1, TMEM260, THOC2, SGK2, LYN, ALOX12B, RNF135, RMDN1, ADAMTS7, LMLN, USP28, NAP1L4, TUBE1, PTBP3, PLSCR4, TARS2, FAM186B, ARHGAP40, FLT3LG, PUM2, FHIP1A, FANCA, DYSF, ANP32B, TSGA10, RNF213, ADAM8, NR1H3, TPCN1, SPTSSB, FAM3A, RPP38, BOD1L1, FBXO24, IP6K2, DUSP28, ARIH2, MAP1LC3B2, WNT10B, POT1, GPR137, SEC31A, PLEKHA6, ADSS1, RABGAP1L, BCAP29, IGSF8, CFAP69, PRR7, CSF2RA, TOP6BL, VPS50, BICD2, FAM161A, BTNL9, AUP1, MEGF8, PICALM, VPS26B, NIPA2, ATG16L2, ZNF175, POU6F1, ESPN, NPHP1, INO80E, ABCD4, LRIG2, UBXN2B, CACNB4, MAGEA2B, ASAP1, NSMCE2, SMPDL3B, TMEM253, TRMT2B, ARHGAP27, PDP1, ELMOD3, DNAH6, SETD9, ZNF446, ENTREP2, CALCOCO1, CD36, TRAPPC6B, PROSER1, RFK, SNX17, PALD1, MIOS, ADGRG5, FBXO38, RFC5, ITGB1BP2, EXOG, SMAD5, VIPR1, IGFL4, BKGD, RNF32, CATSPER3, MCTP1, JAG1, KIZ, BANK1, APTX, LSM14A, FOCAD, DOCK6, SLC7A6, RNF185, CREM, STEAP3, NQO2, KLK8, CDK11B, PROCR, BTN2A1, ALKBH6, RAD51AP1, SFI1, SRPK2, EPSTI1, SPTBN2, DCAF5, MVB12A, MPPE1, KPNA5, ZCWPW2, CUX1, PPP4R1, LRP8, CDK4, RPS6KB1, HCFC1R1, KLHL5, ZNF45, TECR, BAZ2B, CACNB1, ELFN2, ARFIP1, SLC27A6, STK38L, HERC2, NR6A1, TTL, ZNF530, UPF3A, NISCH, SYNGAP1, ELAVL1, RHBG, N4BP2, SEPTIN7, U2AF1, ZNF322, PORCN, MYO18A, GMIP, FIGNL1, GSE1, CASP8, FBLN7, LNPK, KCTD21, VPS51, SOS1, TCF12, GIGYF2, AMT, DCLRE1B, TRPC1, ZBTB48, ITSN1, SLC23A3, MYL9, MANBA, RRN3, PDPK1, NRP1, RABL2A, GOLGB1, C2orf76, RAD51D, LCAT, ZDHHC11, HDHD2, FKBP10, RCE1, RSKR, OSBPL6, TMEM230, P4HB, ATG5, HACD1, DFFB, ATP2B1, CEP20, PDE9A, DDX3Y, CRACR2B, TCIRG1, ABCA4, PWWP2A, TMEM98, PABIR3, HNRNPA2B1, TMEM147, SFXN5, KLRG1, POLD1, SPOP, SRSF5, KIF12, SCN8A, ACYP1, HNRNPC, PAPOLA, ARAP1, BTN3A3, TRPV1, RACGAP1, UBE2E3, THSD1, COMMD4, OGDHL, TSPAN14, BPTF, PPOX, ALG10, LIMS2, AHI1, TRIM16, WASHC3, ZNF180, GRHL3, OXR1, LHX6, ACSL4, FOXP1, RUSC1, URI1, IZUMO4, CELF6, SERGEF, ABCB7, VPS39, ZNF419, ZNF302, TARS3, FANCE, CYBC1, ZNF185, ATG13, DHRS12, FAM13B, FAM221A, C21orf58, DMAC2, ZNF133, GLMP, SEPTIN9, MYOF, MSH4, CATSPER2, TMEM182, MED24, WNK4, DOP1A, ZNF189, TARBP1, DDIT3, TLK1, MLST8, APOO, ZNF160, SRSF6, TBCK, ERI1, GTF2IRD2B, ANKRD6, RBKS, PDSS2, LARP7, PKD1L2, ABTB1, NOS1AP, SPATS2, IL32, CLUL1, FKBP1B, TRMT61B, LYPLAL1, ADGRE5, ASXL1, RFC2, ATG12, ARMC6, CAPRIN2, DNAI4, FAM76B, CLK4, ZNF383, FGGY, FAM222B, FRAS1, CSAD, DUOX1, ZFP90, SMPDL3A, CDKL2, ACOT9, DSTYK, HEXD, NT5C3A, CARD8, ADGRV1, DGLUCY, MBNL2, PLEKHA7, NUMA1, TMEM106A, ARHGAP26, HRAS, MFF, EXOSC9, FAM193B, CYP3A5, LRRFIP2, SNRNP70, KIF13A, NAA16, NOL3, TBCEL, KLHL24, SULF2, CCNB3, OBSCN, SEMA6C, ANGPT2, MTO1, CFAP410, MR1, ANKRD28, EBAG9, COBL, KIF3C, CACNA1H, RUBCN, GDPGP1, ATOSB, SMC4, TSG101, APLP2, LARGE2
